Paper: PMC2063502
Gene lists read by software from the paper's tables and supplementary files (Rummagene). Names were converted to human gene symbols, whatever the organism studied; row order is not kept.

Column: 1477-7827-5-34.nxml--Gene_Symbol
Caption: unsupervised and supervised learning. Based on statistical analysis with p ranking of P ≤ 0.0**1**  Differentially expressed genes in leiomyomas of African Americans as compared to CaucasiansPTGER3CAMKK2TANKNF1MAPK14PTPN21PRNPPIK3R1PTPN12GNB1MAPK8IP1PRKACATYK2ZFXNFIBGABPASTAT2MXD4IKBKGNFATc4DDX6PTTG1DDX26EIF5AEIF5FGFR2PLXNC1TGFBR1TGFBR2NRP2FZD7IL2RBNRG2CD44DCNTM4SF1MUC1FLJ10849GAS1CDC2L5GAS7CASP1GULP1API5PTBN1MAP1BMYH11FHL1TMOD3CTNNB1NEFLMMP14TRHDELTBP1GSTM3GSTM4ENO1SOD3STX3AARTS-1OGNCACNB3COL18A1PTGIS
Genes (60): PIK3R1, MAP1B, PTPN12, MAPK8IP1, TMOD3, GSTM3, TYK2, TANK, TM4SF1, COL18A1, CD44, STAT2, GAS7, OGN, EIF5A, IKBKG, DDX6, CDK13, MAPK14, GSTM4, CAMKK2, PTTG1, MXD4, IL2RB, PRKACA, ENO1, TGFBR1, CASP1, TRHDE, GAS1, FZD7, PTGER3, NF1, STX3, PRNP, SOD3, NFIB, TGFBR2, NRP2, FGFR2, MYH11, CACNB3, API5, GABPA, GNB1, CTNNB1, GULP1, PTPN21, NEFL, FHL1, NRG2, MMP14, ZFX, PLXNC1, DCN, ERAP1, LTBP1, PTGIS, MUC1, EIF5
